Paper: PMC11647610 (part 3 of 3)
Source: Rummagene, which extracts columns of genes from supplementary tables. Genes are given as human symbols even where the study used another organism, and not in the table's order.

Column: mmc4.xlsx-Table_S5A-Unnamed_3; mmc4.xlsx-Table_S5D-Table_S5D_Intersection_of_differentially_expressed_genes_during_AAV_production_and_upregulated_genes_in_high_producers
Genes (14): BTNL9, CDH23, COL17A1, COL18A1, ID2, IL32, JAM2, MATK, NPIPB6, NPIPB9, RASSF1, RELB, TNXB, ZNF692

Column: mmc4.xlsx-Table_S5A-Unnamed_4; mmc4.xlsx-Table_S5E-Table_S5E_Intersection_of_differentially_expressed_genes_during_AAV_production_and_downregulated_genes_in_high_producers
Genes (18): APOBEC3B, APOBEC3C, BCAM, CDK5, CITED4, COL4A5, COL4A6, COL5A2, DRAXIN, GAA, GSTO2, HMOX1, HSPB8, IFI6, MFAP2, PTGIS, RAB3B, TNFRSF12A
